Paper: PMC6202330
Source: Rummagene, which extracts columns of genes from supplementary tables. Genes are given as human symbols even where the study used another organism, and not in the table's order.

Column: 41388_2018_368_MOESM15_ESM.xlsx-Supplementary_Data_9-Unnamed_2
Caption: synthetic lethal effects in the Colt2 data set that fulfilled these criteria (Supplementary Data **9**)  Supplementary Data Table 9
Genes (119): AIPL1, TFDP1, PYCARD, PSMB1, CARS1, NUP88, SNW1, SERPINA6, PSMC1, PSMA2, POLE2, PCBP1, GINS4, PREB, SSRP1, NUP214, EIF2S3, WDR5, TRIM50, CADM3, HIPK3, DHX16, RPL13A, SKP2, MIS18A, SART3, CCT4, MBD3, COPB2, CHTF18, SKP1, RPS24, XRCC6, SON, COPS3, IL27, PSMD2, TIMELESS, RHOQ, PSMA7, MED7, HSPD1, ESRRB, ISCU, PLA2G2F, DDX17, TFIP11, ZNF671, MESP1, GPN3, CDC27, PITRM1, RSPH14, RPS27, MRPL36, LUC7L2, POLR2F, RPL10, NSL1, TCOF1, CEBPE, CWC22, ACTL6B, RPS28, EGFR, SRRM2, NUP54, SMNDC1, SPON1, RPS2, INTS4, COPS4, NHP2, PSMA4, TSPAN15, DNAAF1, POLR2E, FIP1L1, DCTN1, WFIKKN2, DPP3, PTGFR, SLC44A2, ATP6V0C, RASL10A, CCNK, CYB5A, PPP1R3F, GPS1, KATNB1, SMN2, RNPS1, RPL18A, ABCB7, URI1, GEMIN5, RPL38, HAAO, CNOT1, SNRPF, CELA1, GPR25, CKAP5, ID4, DDX23, TAF1, PCDH1, F12, GLYCTK, LSM2, BANF1, HBA1, SNRPD3, PIK3CG, GCHFR, CKS1B, ISY1, MYC, CDC45

Column: 41388_2018_368_MOESM8_ESM.xlsx-Supplementary_Data_2-Unnamed_1
Caption: function (Fig. 1f). Using the Rb-defective and Rb not altered classification described above for 4**2**  Supplementary Data Table 2
Genes (392): ZNF500, NOP14, INO80B, LYRM9, H2BC15, CCDC47, SETD7, DCAF5, HACL1, TM9SF3, EFCAB11, KLF9, COMT, USP15, CREB3L2, TATDN1, TMBIM6, RBKS, ATP5MJ, RNF185, LONP2, BLVRB, ZHX1, ZNF263, BEX2, VPS4A, ITFG1, EIF2D, CPQ, ZNF597, TMEM65, HCFC2, PREPL, SLC25A1, RRAS, TTC27, ARF6, BCAS3, GOLM2, FAM114A2, ZNF778, ELOB, DDX54, ADAMTSL5, ATF7, ARFIP1, NUDT16L1, SLC61A1, RPAP2, MAP2, IFT54, NAA30, DPH5, ALG14, CLCN3, CFAP263, C22orf39, AMFR, ZNF688, LZIC, DIS3L, RHOB, CNBP, SLC35D1, METAP1D, VTI1B, CHCHD6, PRKAG1, EAPP, FLYWCH1, SPATA20, TTC8, LMCD1, RAB21, STK16, EIF2B4, POLR2M, METRN, ITM2B, MYADM, FBXO8, SLC25A38, ERCC4, SEC23IP, TBC1D12, UBE3B, TERF2IP, COMMD1, SRFBP1, CTDSP1, SAMD4A, CA11, ETFDH, PCNX4, FYCO1, SH3GL1, BABAM2, TMEM167B, PSKH1, MBLAC2, MRPL3, CNIH1, RABEPK, DNAJA3, RNF139, ZNF512B, MYO9A, NIPAL3, HMG20B, RCBTB2, SELENOM, TMEM150A, ASAP3, DGCR6, FEM1B, ATG16L1, C2orf76, CALCOCO2, DIPK1A, DCTN1, EXOSC6, IRX2, YJU2, PER2, CPNE3, C15orf40, DPP8, CERS4, SMARCAL1, ZNF18, NDUFB10, ANXA4, SLC38A6, GIGYF2, RPL37A, UBR3, DHRS4, SYS1, NRBP1, H2BC21, ATP5MC2, CYB5R1, CNNM2, ATG9A, ARB2A, TCTN3, ATAD1, LLPH, TMEM267, MGAT2, PIAS1, OSCP1, RB1, DEXI, TNS2, RPL41, ARL2BP, STN1, RBM3, DTWD2, PHLPP2, ZNF652, TARS3, TMEM184C, MLST8, ZSCAN32, BMERB1, PYURF, GFER, CTNNA1, INKA2, RPRD1B, FNTB, RAPGEF2, IFT43, IRF2BPL, RNH1, ADAM9, GLYR1, CD55, PIK3R4, NQO2, PRDM11, FITM2, EBAG9, SPRYD4, RRM2B, H2BC12L, FEM1A, INTS6, SNX17, NDFIP1, UBALD1, ATRAID, NUDT9, SPRYD7, CAPNS1, AHNAK, RNF7, MINPP1, ARMH3, CINP, TUBA4A, NEK1, EMC2, ZNF598, CDC42, DUSP14, RTCB, H1-2, EEF1AKMT3, ZNF747, ZNF174, KHNYN, MAP2K4, RPS2, TRMT10A, MRPL40, PES1, CGRRF1, TANGO6, BFAR, RFX2, ADSL, SNX6, ZC3H14, ATIC, ZNF268, USP30, LAMB2, TGFB3, XRRA1, RMDN1, PPFIBP2, SNX29, CSRNP1, CHPT1, REEP5, TENT5B, FECH, WWC2, TRIAP1, ANKS3, SENP8, APPL2, ACTR10, COPZ1, NUDT18, AGAP1, CEP63, GMFB, GNPNAT1, GLUD2, RPLP0, TIGD6, H4C8, ZNF580, ALG12, TNFRSF12A, MYG1, PRKACB, C15orf61, NGLY1, LANCL1, TRIQK, ARFGEF1, DEPTOR, FAHD1, EVI5, RAB7A, CNST, ISY1, FLYWCH2, ADCY9, METTL1, ISCU, STEAP1B, SUCLA2, PTPN14, GHITM, TMEM131, RILPL1, UTP14C, RRS1, C6orf120, RNASE4, ACADSB, KICS2, PPP2R5E, CRTAP, NUDT7, MPV17, RNF141, CMBL, TANC1, NKIRAS1, PIGN, PHKB, EEA1, NME2, WAPL, IL17RC, RAB10, RSL1D1, ATF7IP2, CCDC174, UBXN6, OXNAD1, RILPL2, FAM120B, PCTP, PABIR1, SYAP1, HAPSTR1, DNAJC12, GTPBP6, NDUFV3, STK17B, TMTC3, SNU13, PMM2, FAH, DTD2, GLUD1, H2BC12, SCRN3, AP3S1, MDP1, CAMK2D, EEF2KMT, ZHX3, SLC2A4RG, TCEA2, NDUFB9, HADHA, EEF1A2, KCNMA1, IPMK, TP53RK, C1orf53, TMEM186, IPO4, DCTN2, PPP1R10, AAMP, TMEM63C, VPS36, TSHZ1, RAB22A, TCTN1, MINDY1, ZNF771, DCXR, TWF1, PPM1F, R3HDM4, ERLEC1, RHOC, ZC3H7A, TLN2, BORCS7, SLC35E3, GPRC5C, MAPRE2, CCPG1, MSX2, DNAJB14, EEFSEC, IMPDH2, NPRL3, TACC2, EEF1B2, RIOK2, NEK11, ZNF75A, ID1, IDE, PGBD3, CPPED1, SLC7A11, TCF25, BBS5, G6PC3, MAP2K2, STUB1, LGALSL, TSPAN1, AKT1S1, DNAJB2, UQCC4, TSC2, MCFD2

Column: 41388_2018_368_MOESM8_ESM.xlsx-Supplementary_Data_2-Unnamed_9
Caption: function (Fig. 1f). Using the Rb-defective and Rb not altered classification described above for 4**2**  Supplementary Data Table 2
Genes (363): KBTBD2, ATAT1, UBE2J1, NAA40, PSIP1, CBL, CLCF1, AGO4, PLBD1, DENND4C, HAUS6, CCDC71L, TM9SF2, CDCP1, ZNF512, AS3MT, TMEM258, TUBGCP3, CEP78, GSDMB, CBFA2T2, LPAR2, NCAPG2, CASP8AP2, CENPV, NDUFA5, MMS22L, LRRC61, HINFP, NARF, SMIM30, NMU, SPINDOC, CUL4A, TMEM132A, MRPL49, LIG4, DNAJC9, MYO19, CNTRL, COX7A2, RPAIN, ZFYVE27, THOC1, PATL1, ING1, MAST1, COXFA4L3, ZC3HAV1, SRP9, ZNF184, FANCC, PDIA6, INHBA, PLEKHG5, TP53BP2, NPR2, PBX4, VOPP1, ALDH1A3, PHTF1, ZDHHC13, VSIG10, RBMX, TTC13, NLK, KIF3C, RNFT2, CORO1A, IL27RA, MBNL2, RALGPS1, MGAT4B, TNFAIP8, ATP11A, LIMD2, PABIR2, C1QTNF1, PM20D2, UBAC2, ZBTB18, PASK, MSH2, CNOT6, IVNS1ABP, ARPC5, ZNF519, MAP3K8, GPC2, DEPDC7, PCSK6, DEK, CYB5R4, NDUFA9, RINT1, UGGT2, USP49, AP1M2, MLLT6, ID1, LAMP1, RBP1, TTF1, OAF, RAP2A, CCNE1, MNMIP1, SLCO3A1, SMYD4, SPIDR, POLD3, KMT2E, CBLL1, TSPAN2, ILF3, N4BP2L1, SAMD4B, IFRD1, NDUFS5, FDPS, PTPN12, TNPO3, CKS2, TPP2, NEURL1B, PPP1CA, IKBKE, TCIRG1, TPR, UBL5, HBS1L, SPTBN2, ICAM1, MICAL1, LRFN4, NUP205, MSL1, AP3B2, FAM111B, NFE2L3, MCM4, E2F3, NMB, ZNF286A, CDCA2, PARP12, DNMT3A, ZNF384, RANBP6, STIL, SLC25A37, DBNDD2, ZSCAN16, SLC67A2, PTS, IL11RA, MARCKSL1, RTN3, TLCD4, TTK, SAMHD1, UQCRH, CDC16, ZNF362, ERCC5, STMN1, HYI, HAUS2, STAT5A, TCF7, BAZ1B, TYK2, HMGN3, SPIN1, PODXL, KLHL7, RABGAP1L, SLC43A2, CASP2, NASP, SH3BGRL2, TMTC4, SLC25A40, DOCK9, TDRKH, RBM38, KDM2A, SEC61G, FMR1, TGDS, TDRD7, ATP6V0B, BKGD, KLHL23, MCM7, NIPSNAP2, KIAA0753, H3-3A, SP4, ANO9, CDKAL1, UHRF2, UPF3A, HECA, KDM1A, ZSCAN9, DTX2, STRA6, C1R, SYK, MEX3A, PCID2, SLC27A2, MAP4K2, RBM12B, ENO2, PNPLA8, HDAC2, OBI1, DNMT1, RPA1, ANKRD10, CCT6A, SACK1B, EIF2AK2, POT1, TAF6, SMG5, SMPD4, KHDC1, STRIP2, FAM76B, RFC2, FAM20B, FEN1, HNRNPH3, MCM6, CYBA, HIP1, TRIM56, NCAPD3, CIART, BTN3A1, NFIX, CRISPLD2, POLA2, STK24, CDKN2B, PSMC3IP, SLC43A3, PNISR, MGAT4A, THYN1, ANKRD26, BACC1, FBXO46, EBP, FIRRM, MZT1, FOCAD, ABRACL, IPO5, DLD, PLIN2, HNRNPH1, SMCHD1, PNP, RNF144A, IL18BP, SOD2, GFPT2, MDK, FAM184A, QSER1, DYRK1A, PRRC2C, PARP2, PRPS2, RFX3, CLSPN, RBMX2, ANO1, SOX4, MYB, CSRP2, CACHD1, NUP42, DNM2, RARRES1, ARHGEF7, IFNGR2, RNGTT, ERCC3, SLC37A3, CCNE2, ZNF713, B4GALNT3, CDKN2A, CCDC77, GPR180, NAA38, WFDC2, METTL4, ARGLU1, MACF1, IFNLR1, ACAD8, CEP192, RNF168, KNTC1, ZNF587, MKI67, GORAB, GMIP, EZH2, ENPP4, CEP162, MAN1A1, FANCL, CCDC136, TECR, NIPA2, PPP1R9A, COCH, FAM221A, CGAS, SH2B2, RAD9A, LIF, GPR19, RBBP4, PANK2, TEX30, ARHGAP45, LAMA4, TMEM44, CTSH, BCORL1, BPGM, PPWD1, TNFRSF25, GPRIN1, PCNA, ARID4B, TFDP1, SANBR, GTF2I, CEP152, RCE1, CBX3, ANKRD13D, DCUN1D2, CHEK1, MAP3K7, MEGF6, ZNF232, CHRNA5, SYNCRIP, DONSON, CRACD, FN3K, CDH24, PRKAR2B

Column: 41388_2018_368_MOESM11_ESM.xlsx-Supplementary_Data_5-Unnamed_2
Caption: Using the siMEM approach with our Rb classification of 42 TNBC TCLs, we identified 106**5**  Supplementary Data Table 5
Genes (1033): RRAD, MCEMP1, SNRNP200, BRMS1L, PDC, GPR4, ZFPL1, MAFF, ATF7, ASCC3, LAMP5, ZNF217, AMIGO2, SPARCL1, CAPRIN1, AGGF1, ZXDA, CFHR2, OR2G2, ARHGEF5, TK2, DRD2, RAB7A, NMNAT3, MRPL36, TDRD6, OR1E2, SKP2, ZNF787, MPPED1, GPRC5A, LRIG2, COPS3, URI1, ADAMTS10, RPL19, VRTN, APEH, SF3A2, ARMCX2, CCDC51, ZNF486, FEZ2, KIFC1, CFHR4, TECTA, CCNG2, SLC38A10, HHLA1, PDE3A, TMEM97, DDX23, STARD5, RGS12, CRY2, PPP2CA, RNF17, DUSP18, HYAL2, DNMT3L, AHCYL1, ADGRF3, ERBIN, LIPJ, OR51B6, KLHL15, SHCBP1, BTG1, FARSB, GCHFR, DCUN1D5, GSR, DRC10, GLI3, SCARA5, DNAJA1, CD2, SFXN1, HTN3, MATN1, SF3A1, IBA57, ORC4, KATNB1, TGIF2LX, SLC19A1, ZNF771, ELK4, GET3, NDEL1, LYZL2, ISY1, GJA10, FOXQ1, HAUS6, NUP214, DHRS7B, ANKS3, FRK, NR2C2AP, KNDC1, SLC47A2, PSMD12, SPAG6, TUBA1B, ZNF558, CARS1, TATDN1, FEZ1, GCDH, DNAAF1, LSM2, TOPBP1, ZNF654, DMAC1, MTIF2, ATG4D, CLEC4F, PHF10, HBS1L, CDC40, RPP21, PLOD1, GOLGA7B, FAHD2A, ZBTB47, RPGRIP1L, RHOQ, ZNF250, PUS1, ALYREF, GDNF, HIF1AN, FBP2, SPAG5, GOLGB1, RBL1, GCA, TMEM86A, IDH1, SLC39A6, TRIM21, DPP9, BCL2A1, PAWR, STK26, PGM3, RAB18, HDGFL3, DDX17, MAD2L1BP, PAM16, SNN, SLC25A23, POLR2D, TNNC1, BMP6, USP39, DCC, HEPH, RPLP0, NMRK1, ZC2HC1C, LONRF2, NRDC, ANKS4B, ACP2, C5, PIKFYVE, TUBGCP2, PTRHD1, EPSTI1, CATSPERT, RPL35, STIL, ZKSCAN1, ZNF200, R3HDM1, SLC19A2, ZNF423, RPL32, MNX1, LCLAT1, NXN, ERH, TMBIM6, SMN2, SENP3, POLR2I, KLHL31, CDC42, ATF6, TIPRL, COL7A1, GPRASP1, IL4R, OR12D2, WNK2, TMIGD1, VPS33B, PAF1, HRK, ANAPC13, SCNN1A, ZNF578, BIRC6, ELMOD3, ZIM2, HDIP1, GCFC2, COPZ1, CBR3, MTG2, RPL18A, CREB3L4, DIAPH3, ABCB7, RPL34, AXIN1, SUPT5H, RNF130, GNL2, NUTF2, BNC1, RYBP, SF3B5, KLHL8, ZNF124, KMT2D, OR1S1, MAP4, TMEM39A, RNF6, CENPL, RPS26, HSPD1, CXorf58, HTR7, CNTN4, SLC26A5, DCX, BCL9, ID4, GPM6A, NASP, WFIKKN2, SORL1, TDRD3, GPN3, SNRPD1, MVD, GAPDHS, FLT1, CDK2, RPL31, SNRK, ZNF106, SUGCT, OR51B2, DNM2, HNRNPC, GMPPA, PTGIR, MAGEB2, MTNAP1, PSMB1, RTN4R, PLCXD2, PRKAR2A, ATN1, TENT4A, C19orf18, SLFN11, CSNK2A1, PDXK, ESYT1, ASPA, ZDHHC11, PSMC5, TAS2R8, CCNL1, RMND1, SMNDC1, DMAP1, MYC, KLF16, LTA, PLSCR3, PUF60, DNTT, PSMA2, COP1, LRRC37A, NFRKB, MBD3, ASAP1, RPL35A, RHBDD3, AGTPBP1, FRMPD2, RPS28, DLGAP4, POFUT1, RPL18, NPR2, IFT20, U2AF1, SLIT3, SOX1, IDUA, HBB, CCT2, SKP1, S100A3, EDA2R, DES, NQO1, SKIL, RAB30, S100A16, POLR1E, HAUS3, GPS1, ZNF613, RING1, MRPS12, CWC22, RBMXL1, HNRNPM, RPS27, RNF181, RANBP2, PDIA3, SERPINA10, MYBPC1, LRFN5, HBA1, RGL3, SERF1A, CHST12, CKAP5, CXCR1, OPCML, GINS4, MCHR1, ULBP3, IFI16, RASGRP4, PSMA1, METTL18, GYS1, DCLRE1B, TRIM2, ACAP2, SRSF2, QPCTL, ANKRD13C, NSD2, TMPRSS2, INTS4, SRSF7, PSMB3, RNF208, PTGFR, TCTN1, RPL23, PIK3CA, POLR2F, MCF2L, TAX1BP1, ZNF705A, COL4A4, PRL, COX11, STK39, POLE, TTC27, JMJD1C, IFIT1, TAF12, IL36RN, FHL3, NUSAP1, NAA38, UAP1, MESP1, DPP3, THAP12, MRPL3, PHKA2, REN, POLE2, MANEA, PSMA7, NMNAT2, CCSAP, PDHA2, SLC31A1, PRPF31, AIPL1, MELK, ARHGEF9, ZNF207, MYO3A, DOCK8, RHBDL1, SERPINA6, GNRH1, LMTK3, SYNGAP1, NUP93, VOPP1, PEX11B, ELL, HSPA14, NECTIN4, NRP2, SNU13, KIR2DS5, RNPS1, SNX5, PPP1R16B, TMPRSS12, IL36R, SULT6B1, GJB7, SFPQ, FBN2, SLC4A10, CDC14A, MAZ, MRPS14, CCL11, HAAO, BLVRA, RNF146, PDPK1, ADAMTS14, VLDLR, ZNF586, CDK4, SLC6A20, KIAA0586, RBM46, FMO3, PON2, TFDP1, RPL37A, LTC4S, GDF3, WDR20, KCNC4, KEAP1, RPL5, NUP54, PSMB10, ADRB3, SLC30A1, PRPF19, DDX18, PCDH1, AICDA, TMEM132D, CEP55, ADAM28, MYH8, ICAM1, GHITM, SLC5A6, SAMD7, ERO1A, GAPDH, CHTF18, PDZRN4, MMP9, AK5, MED13L, ISCU, RSAD2, RPS18, MYLK4, COX7C, CEBPE, GLYCTK, MTX2, HNRNPU, C5AR2, PIK3CG, PSMD11, ADTRP, UTS2R, B3GNT6, BAHD1, FRRS1, RALGAPA1, RPS27L, SNW1, UNC13B, LRRTM1, PREB, TIMELESS, PPP4R2, SIRAL1, MMP25, POLR2A, MSI1, OR5I1, AQR, RPL36, PIGL, RPS15A, ZPBP, TANK, TYW5, RPLP1, LCT, LRRN3, TTC23, STAG1, CCT7, EIF2AK2, XPO1, JAK1, SELP, RPL38, NEU1, IL36A, CCND1, NPTN, FANCL, TMTC1, KCNH5, PATZ1, EIF2S2, NUDT13, ARX, PSMC3, ACSM1, DCAF4L2, LAMTOR5, GABPB1, TBC1D25, KMT2A, RALYL, ALG2, STK36, RPL37, RPLP2, TNFSF4, SDC3, GLI4, SLC44A2, GPR156, CNBD1, POLD4, CLASP2, RPAP3, PSMD1, DCTN1, DNHD1, SON, ZNF671, ABCC12, NT5C2, ISX, PRR19, ARSJ, GCAT, TFR2, MMP19, PSMB4, RTF1, BANF1, JMJD4, API5, IL1A, DAW1, PSMC1, PSMD3, CAPN9, AHSP, CD82, IL18RAP, INS, RPL11, BCL10, SCLY, FOXA1, CSE1L, TBXA2R, JUND, NAALAD2, PLA2G2F, C5orf22, CACNB2, LUM, NPEPL1, WDR5, GPD2, SEMG1, COL14A1, ACACB, ATP6V0C, MYH10, AAGAB, XG, LSS, AIFM1, PYCARD, PTPN22, PSMA3, SIRPD, RTL3, NEDD8, MED8, FANCD2, IFNL3, C12orf60, SPCS2, FOXG1, TMEM25, SNRPD3, SPNS1, RHCG, PCDH12, HIVEP2, SYT3, HSPA1B, CATSPER1, TNFRSF25, TIMM8B, DLX1, NDUFS3, CDH6, HAND1, POLR2E, HSD11B2, ZHX1, GATA6, MEGF8, NLRC4, IGSF1, NACA, RPS2, TMOD1, TRPM5, EDEM3, ISLR, PHF8, SPNS3, U2AF2, OR52W1, RNF144A, RPUSD1, TFAM, TSPAN15, UBLCP1, LRRC36, RPS3A, DPRX, LDOC1, GYG1, CNTNAP2, TAF7, IL1RN, CERS4, CDK11B, CCNT2, CDKAL1, DSC1, ALDOC, TMOD2, NOTCH3, FERMT2, ZNF573, OR10A4, POU2F2, GEMIN5, ZRANB2, LIN28A, TRIM50, USP21, SENP5, OTULINL, VIRMA, SSRP1, C8orf33, CELA1, MTA1, ZNF660, MTM1, GIMAP1, PHIP, FERRY3, ITIH6, KSR1, ACTL6B, VCP, KAT2B, MAPK7, ZNF503, NUP205, COX5B, SLC35F1, PHYH, KANK2, PPP1R3F, MIS18A, CALCB, NLRP9, MUS81, TRMT9B, PTCD3, OIT3, CNOT1, PDE4B, PSMB2, EGFR, PLCH2, DHX16, ZSWIM2, TAF1B, NT5E, FCGR1A, OR2T12, WASF2, NFIL3, CHST8, PTPN4, GSTA5, SLC25A15, TAF1, SP140, MANBA, MS4A14, SFR1, PHRF1, TFIP11, PCDH11Y, ZHX3, SPON1, RPL3, DOCK10, AHSG, RMDN3, TFEC, ARF4, MICAL2, DIS3L2, ALAS1, MED7, EIF3D, AKAP5, HSF4, SPEM1, AASDH, SFT2D2, ALDH5A1, SELENOO, SORBS3, H1-5, MED12, OCRL, XYLT2, ANKRD26, MRPS33, LSM5, KBTBD2, IL27, PLSCR4, SYMPK, ZNF747, SPATA31D4, SART3, ZMAT3, DSCAML1, HAND2, SCAND3, SAP30, BMPR2, RRM1, KPNA3, HDAC5, ZC3H14, RNF145, FREM1, SUPT20H, CCDC57, PISD, ZNF768, GPR37, PSMD2, TAS2R39, PSMD6, UBL5, TM9SF2, WDR75, GPR19, APOBEC4, XRCC6, PLK4, SPRED1, PSMA6, TYW1, ZNF224, CAB39, PCDHGB3, PSMA4, ADGRB1, CLTC, EPHA7, RPL4, P2RY10, RPL17, IL36B, OR2AK2, SNAP23, CA2, NRTN, NR1H4, SSBP2, BLOC1S5, DEK, CDC45, SLC38A3, NTN1, NCK1, FBXO36, HDX, MRTO4, NFYB, LY6K, FPGS, FASTKD4, CHID1, TOMM70, PCBP1, RBM6, SOS2, APOBEC3G, TTR, RAB5A, PDPN, RAPGEF1, GPR65, FAHD1, SEMA4D, ANXA7, E2F3, CIBAR1, NUP88, CANT1, ALDH1A1, TSC22D1, PRPF40B, KPNA6, PAQR8, COPB2, SCPEP1, UBR1, RBMS3, PRKAG3, LAG3, PSMC4, IGF2BP3, KCNK18, ITGA11, TMEM165, RLBP1, RPL7A, GPR25, SF3B2, HIPK3, LARP1, ABCC8, FRMD7, KPNB1, HACD3, WDR46, SLC39A10, KDM4B, TSEN2, F12, WDR83OS, ABCF2, ZNF546, CCT8, PRSS16, CTBP2, RPS24, OR13D1, B3GALT1, EVI5L, UBA1, SRRM2, CD52, ACSF3, SNRPD2, DGKD, IL18, LUC7L2, ZFAND4, PITRM1, GIP, MYO1B, CDH13, SFXN3, CCNK, CDK6, NDUFS6, S1PR4, MIXL1, CCT4, ABHD3, COPS2, XRN2, ZNF555, PSMD7, CKS1B, PES1, IPO4, PPP4R1, DNAJA3, PIK3C2A, CARM1, EIF4A3, RPL6, COPS4, RBM44, IZUMO4, DDR2, LCOR, SLC44A4, TM6SF1, RELT, CHAC2, CAPN15, DYNC1H1, YAF2, SLC25A30, PAX6, FAM199X, SOX17, DAPP1, CAMTA1, PDE6C, PECAM1, NKAPL, RPL9, MSH6, TUBAL3, OR2H2, GPRIN3, PSMD8, CADM3, DMTN, DUS3L, SCN2A, PEX5L, RPL10, DIDO1, NSL1, SNRPF, APOD, RPL13A, NADK, LNX1, PRELP, ZNF782, RNF38, SELPLG, ADAMTS6, SSH1, BCL2L13, SATL1, TCOF1, CRYAA, TBC1D26, SLC22A5, PLCB2, CYB5A, NAA10, RSPH14, TRIM60, RAN, GNGT2, KIF6, THAP9, HLF, IQGAP2, HMGN4, PCDHB4, KIF16B, HNRNPH3, GPR158, FIP1L1, EIF2S3, EPHX4, CDC27, CASKIN1, ZNF770, ANLN, DUSP19, NUP153, RASL10A, OR10A2, ESRRB, PILRB, CT55, MYBPC3, EGFL6, KLF12, CIITA, RPL27, SPATS1, CDH5, TCHP, MAP4K1, PCNX4, TNR, GFRA1, EFTUD2, GNAI2, HIPK4, PKHD1L1, SF3B3, NHP2, CCDC148, SNRPG, RPSA, RPL7, ACTRT3, TNFRSF13C
